Source: Rummagene, which extracts columns of genes from supplementary tables. Genes are given as human symbols even where the study used another organism, and not in the table's order.

Genes (6): TXNRD1, TOMM40L, RECQL4, POLQ, NT5DC2, MTHFD1L
Column: Table_2.xlsx-drugCor-The_Primer_Sequences_of_Genes
Caption: Click here for additional data file

Genes (1134): NDUFA9, MICOS13, ISCA1, NDUFB3, MRPL15, DGLUCY, SLC25A6, TOMM40, SUCLG2, GUF1, TIMM17B, DHRS1, PDK4, DUT, ACAD9, AFG1L, LYRM4, ISCA2, NDUFA5, SLC25A33, BNIP3, COQ2, MICOS10, BAK1, SARDH, NDUFAB1, ECHS1, ACOT13, TOMM5, BOLA3, YRDC, SPTLC2, AKR7A2, NIT2, CYP27A1, ETFRF1, C5orf63, STOML2, MGME1, MRPL57, COMTD1, MIEF2, DCXR, SLC25A36, NAXE, BAD, MRPL28, MRPS18B, IDH3A, OXCT1, RNASEH1, FPGS, MRPS12, DMAC2, ATP5F1E, ATPAF2, TRIAP1, PTCD2, MIX23, YARS2, BDH1, PRORP, MTARC1, MTFP1, SLC25A35, MRPL35, PCCB, AK4, GCSH, TMEM143, LIPT1, PXMP2, COA8, MCCC1, TMEM186, MT-CO1, UQCRB, MT-ATP6, PIF1, TIMM23, MRPL47, TMEM70, THG1L, PET117, COX7A1, UQCC1, LYRM7, NARS2, ABCA9, COMT, NDUFB2, TRMT5, MPST, MTRES1, DNAJC4, MRPS17, HIGD2A, TACO1, NDUFV3, FUNDC1, PDHA2, SHMT2, GRPEL1, PCCA, RAB24, ACOT2, ATP5MK, TIMM10B, GOT2, HAO2, CLYBL, GOLPH3, AKAP10, SETD9, MRPL41, NT5M, FAM162A, LETM1, DBT, GSTZ1, MRPS16, MPC1, NDUFAF6, SLC25A16, PDPR, SLC25A5, PPOX, PITRM1, COX5A, TIMM17A, MTRF1, RHOT1, AGXT2, SLC25A39, SURF1, MRPL4, GPAT2, NDUFB10, NDUFS7, MTERF3, MICU1, MRPL10, SLC25A37, BAX, TRNT1, ERAL1, MRM3, SLC25A47, AMT, ARMCX3, HMGCL, GATC, RDH13, ARF5, MTHFD2, COX6C, TMEM126A, CLPX, CYP11A1, MRPL45, ACP6, SLC25A27, CYC1, PDHA1, MCCC2, PRKN, STOM, SAMM50, COQ6, PMAIP1, TMEM126B, TRIT1, LETMD1, NUDT2, FDX1, RMDN1, MTIF2, EXOG, RECQL4, SFXN5, FMC1, MRPL37, HOGA1, NOCT, MRPS34, NNT, XPNPEP3, SPRYD4, PXMP4, MRM1, SELENOO, ACSM1, UQCC4, IVD, PRXL2A, SFXN2, NSUN3, BCKDK, EHHADH, COX17, BOLA1, VARS2, TSPO, SLC25A10, GATM, FAM185A, LDHB, RFK, ABHD10, ATPAF1, SLC25A48, LYRM9, TOMM40L, MMADHC, SLC25A32, MRPL14, TFAM, MPV17L, GTPBP6, TIMM21, COQ5, HADHA, SIRT3, MICU3, MCUR1, FASN, PISD, HIGD1A, TMEM205, UQCRC2, METTL8, ATP5MC1, ARMCX6, PDSS1, AIFM2, RPUSD3, FKBP10, HTRA2, COX4I2, FASTK, CYP11B1, MRPL30, MALSU1, BCKDHA, SLC25A12, BCL2L13, AADAT, SLC25A44, NDUFAF8, LDHD, GPX1, COX7B2, DLD, NIPSNAP1, HSPA9, SLC25A30, NDUFB9, CYB5R3, SERAC1, PNPO, DLST, SLC8B1, SERHL2, PPTC7, SMIM8, MTFR1L, FDPS, HSDL1, LYPLAL1, OCIAD2, GPAM, SUCLG1, MDH2, GPT2, ATP5MF, FASTKD5, TIMMDC1, SARS2, ACOD1, SLC25A23, TSFM, IDH3G, RMDN3, ASPNAT, MTIF3, PIGBOS1, NDUFB4, COA1, MRPL43, SEPTIN4, SLC25A22, HEMK1, GARS1, COX19, PMPCA, TRMT61B, SLC25A28, CASP3, NLN, CHCHD1, HSD17B4, PDK1, LIG3, TST, OXR1, NDUFS1, MRPL12, MTHFD2L, ACSF2, MTG1, ACOT7, ANTKMT, PDP1, COX6A1, FUNDC2, ADCK5, NUBPL, COX6B2, NIPSNAP2, NDUFS4, MAOA, OXCT2, GPX4, PGS1, D2HGDH, TOMM20, NDUFS2, DNAJC11, PRDX5, BCL2L1, PRDX4, ATP5F1C, GFM2, NDUFC2, PNPLA8, CBR3, TIMM44, GCDH, LYPLA1, ETFB, TIMCC, MRRF, GLRX2, GRHPR, SLC25A45, POLQ, TEFM, COX20, ALDH7A1, ACADSB, NDUFB1, COX18, COA4, BCL2L10, ATP5F1D, ADCK1, MTG2, ACLY, MCEE, ACOT9, RPUSD4, UCP3, MCL1, USP30, CRAT, MRPS28, TOMM34, PNKD, PYCR2, SLC25A15, MRPS21, SLC25A25, TXNRD2, MT-ND4L, CRLS1, UQCR10, PEX11B, DELE1, HINT2, CYP11B2, NOA1, TIMM50, PRODH2, GUK1, ACSL6, ACADL, NDUFA10, PTRH1, TOMM6, DECR1, GHITM, NFS1, AFG3L2, ALDH1B1, OMA1, SUPV3L1, PHYH, DNAJC19, AIFM1, NUDT9, MT-ND3, MRPS18A, ARL2, MRPL50, ETFBKMT, MPV17L2, GATD3, CBR4, ACAA1, PUS1, SLC25A13, SOD1, COX4I1, NRDC, UQCRFS1, NSUN2, VDAC1, MRPS30, ABCD3, HIBADH, COQ8B, THEM5, LACTB2, CDK5RAP1, TFB2M, PRKACA, RHOT2, FTH1, CYP27B1, PICK1, OGDHL, ECI1, PRDX3, DNM1L, PDF, IMMT, NUDT8, MPC2, MARCHF5, UQCRH, KMO, NDUFC1, LACTB, C6orf136, HSCB, BIK, BCL2, SLC25A26, AGMAT, DIABLO, LETM2, SMDT1, COXFA4L3, HAGH, SYNJ2BP, SLC25A3, MRPS35, ADHFE1, TRAP1, MRPL16, RCC1L, SCP2, HMGCS2, MACROD1, ATP5MC2, ACOT11, ACADM, COA3, SQOR, PAM16, HSPE1, ATP5MG, BOK, IDH2, CKMT1B, PDK2, ADCY10, ALKBH1, ACSM3, NUDT13, BCKDHB, CS, TMEM177, HSPD1, ALAS1, IMMP2L, UQCC3, GLS2, TIMM9, MRPS9, HTATIP2, RMND1, HINT1, C2orf69, PYCR1, ATAD1, COQ10B, NDUFA11, MGARP, NDUFB7, ACSM2B, MRPS7, UCP1, BID, SLC25A20, PDSS2, CYP24A1, FKBP8, ENDOG, MRPL3, GLUD1, PRDX2, ACSM4, MTHFS, QDPR, MYO19, AK3, MIMS1, DHODH, FASTKD4, HDHD5, KARS1, ATP5PO, POLRMT, DNLZ, CSKMT, TIMM8A, MCUB, MRPL9, MRPL55, ACAD11, MRPS18C, MLYCD, NDUFB8, COX7A2, ACSS1, NBR1, MMUT, ARMCX2, ECI2, AGXT, DMPK, NDUFA1, TCAIM, MTX1, HSD17B8, GLRX5, MSRA, COQ9, CASP8, NUDT6, CASP9, SLC30A9, HPDL, COQ10A, MFN2, NDUFA2, NEU4, HSD17B10, GSR, TK2, SLC25A19, ARG2, AARS2, SNAP29, CISD1, PTCD3, C8orf82, ACSM2A, NT5DC3, MRPS31, MRPL20, BCL2L2, MT-ND2, PLGRKT, MTX2, C15orf61, FASTKD2, NAGS, MMAB, COX5B, GFER, FDXR, NME6, PPIF, ECSIT, MRPS22, CA5B, FAHD2A, ACAD8, CHCHD6, UQCRC1, PTRH2, TUFM, DLAT, MRPS10, OPA1, NIT1, PC, PHB2, VDAC2, DHRS2, CA5A, OSBPL1A, PTGR3, DTYMK, AASS, SDHAF4, CYB5B, CMC2, CCDC51, OXLD1, LAP3, SDHB, COX15, MRPL33, MRPS33, BCS1L, PRODH, ISCU, ABHD11, TIMM29, TIMM22, NDUFB6, UQCC2, CYCS, SLC25A46, RDH14, FIS1, ATP5PF, MTERF1, POLG2, SCO1, MRPL48, PYURF, FTMT, PDHB, TIMM13, CMC1, NAXD, OTC, SPHK2, ACAD10, ABCB10, NDUFS5, ACSS3, RTN4IP1, COX6A2, CHPT1, MRPL17, SLC25A11, AGPAT5, MRPS2, MAIP1, MRPL40, NDUFB5, SFXN3, MRS2, SDSL, NIF3L1, TFB1M, CROT, IFI27, ALAS2, SFXN1, KGD4, PTGES2, ELAC2, SIRT5, GATB, HADH, SDR39U1, SLC25A14, MT-ND4, LYRM1, FBXL4, ETFA, MRPL39, COX14, NDUFS8, ABCD2, ETFDH, MIGA2, PDE2A, GLYCTK, MPC1L, NUDT5, MYG1, MRPL2, SDHAF1, BCL2A1, MFN1, EPHX2, DHRS7B, SLC25A51, MISO1, NMNAT3, MSRB2, NME4, TRMT2B, FAHD1, DHTKD1, RAB5IF, THEM4, ACADVL, MCAT, IDI1, LIAS, MTFMT, MRPL53, DHX30, MRPL18, TWNK, UCP2, SUCLA2, GRPEL2, BCO2, ATP5MF-PTCD1, NDUFA3, HCCS, CCDC90B, MPV17, ETHE1, ISOC2, METTL17, ALDH5A1, NTHL1, NSUN4, MRPL34, MRPL27, MFF, HIBCH, ME2, DGUOK, MICU2, ABAT, CISD3, MT-CO3, FH, TOMM22, ATP23, MRPS5, CHCHD2, PRDX6, UQCRQ, MRPL52, TARS2, GADD45GIP1, COQ7, VWA8, ATAD3A, QRSL1, YME1L1, MIPEP, TOP1MT, ACAT1, HARS2, NDUFAF2, BPHL, GTPBP3, C1QBP, SPATA19, DMGDH, DNAJA3, SLC25A29, SIRT4, HEBP1, OGDH, HINT3, SDHAF3, PLD6, ACCS, MOCS1, DMAC2L, PDHX, TIMM8B, PAICS, COX16, MUL1, OXA1L, CCDC127, MTERF4, MRPL32, LIPT2, YBEY, GCAT, ABCB8, PGAM5, PANK2, VPS13D, MTO1, CHCHD3, METAP1D, HADHB, ATP5F1B, STAR, NDUFV2, MTHFD1L, SLC25A1, ARMC10, MRPL44, MTFR2, MTCH1, DAP3, MAVS, ATP5PB, ACSF3, GLUD2, NDUFAF4, PARL, PRIMPOL, ADCK2, PLPBP, SLC25A40, NDUFAF3, CAT, LRPPRC, BCAT2, GTPBP10, MT-ND6, SMIM20, LYRM2, NDUFA12, MCRIP2, PTCD1, SSBP1, VDAC3, MT-CO2, OCIAD1, SLC25A38, MIEF1, TXNRD1, NDUFS6, ABCB7, REXO2, SLC25A34, ABCB6, SND1, METTL4, STYXL1, MTCH2, UQCR11, TRMU, MTPAP, BBC3, PNPT1, MTX3, MRPL22, APOO, MCCD1, MTRFR, ATAD3B, MTARC2, IDE, MRPS11, TRMT10C, PLSCR3, TOMM7, ECHDC1, SPHKAP, FECH, MRPS6, HTD2, NT5DC2, SLC25A53, COQ3, DNA2, POLDIP2, PPM1K, MRPL49, ALKBH7, TMLHE, TAMM41, ALDH18A1, ATP5IF1, IMMP1L, NDUFA8, TMEM11, MRPL58, RIDA, OSGEPL1, MRPL1, COX6B1, FARS2, LONP1, ALDH1L2, NDUFB11, ECH1, COX7B, MUTYH, ALDH1L1, MRPS14, RSAD1, FASTKD1, SDHAF2, CPT1C, QTRT1, NDUFA7, MCU, ALDH9A1, COASY, DARS2, SCO2, BLOC1S1, RARS2, HDHD3, MRM2, POLG, CMPK2, DNAJC15, ALDH2, ACSL1, GLS, SOD2, ATPSCKMT, COX7C, ACO2, CHDH, SLC25A42, PARK7, GLDC, FABP1, COQ8A, FDX2, NME3, DCAKD, AMACR, FLAD1, PARS2, TSTD3P, COX8C, MMAA, ME3, COX11, ACACB, MTFR1, GSTK1, KYAT3, EXD2, PCBD2, OXSM, MT-ND1, PET100, GLOD4, OXNAD1, APEX1, AGPAT4, ACADS, PINK1, ATP5F1A, NLRX1, MRPS25, CMC4, SLC25A41, NUDT19, SDHC, MT-CYB, DNAJC28, ABCD1, AHCYL1, MRPL38, PRSS35, STX17, SLC25A52, PRELID3A, GFM1, RTL10, SUOX, ATP5PD, MIMS2, MRPL42, COX10, AURKAIP1, MRPL36, GRSF1, NDUFA13, DHRS4, SLC25A4, MRPS15, ATP5ME, COA7, MAOB, PABPC5, MRPL24, ACAA2, MGST3, SFXN4, DNAJC30, ALDH4A1, MTERF2, SLC25A43, PCK2, MRPL11, OAT, MRPL46, ALDH3A2, THNSL1, AK2, NDUFAF5, AKR1B10, SLIRP, ROMO1, MRPL13, MGST1, FASTKD3, MRPS27, MRPS24, GLYAT, TIMM10, TDRKH, DMAC1, PTPMT1, GPD2, MTRF1L, ATP5MJ, MRPS23, ARMCX1, CHCHD4, COXFA4, NADK2, PDP2, MT-ATP8, SLC25A31, MECR, NDUFV1, CHCHD7, MRPL51, COQ4, RBFA, SDHA, NIPSNAP3A, CPT1B, TOP3A, SDHD, HSDL2, SPIRE1, SUGCT, NIPSNAP3B, CRY1, TRUB2, STARD7, TRMT1, PDK3, MRPS26, COX7A2L, CLPB, EARS2, CPS1, MT-ND5, ATP5MC3, PREPL, BNIP3L, IARS2, METTL15, DBI, CARS2, SPR, DUS2, MRPL23, CHCHD5, COX8A, PDE12, CHCHD10, PUSL1, TMEM65, AGK, ANGEL2, IDH3B, TSTD1, NDUFAF7, CPT1A, UNG, LDHAL6B, TTC19, CKMT2, COA5, MRPL54, TXN2, SLC25A18, PRELID1, MRPL19, MIGA1, ALDH6A1, CEP89, CLPP, CPT2, IBA57, CPOX, AUH, ECHDC2, MSRB3, NDUFAF1, SPG7, BCL2L11, NFU1, PPA2, ACSM5, SLC25A24, APOOL, PRELID2, NDUFA6, LARS2, OGG1, CRYZ, ECHDC3, POLB, CKMT1A, ACACA, TOMM70, NGRN, PMPCB, METTL5, SPATA20, TOMM20L, PRELID3B, EFHD1, L2HGDH, FXN, SLC25A21, FHIT, OPA3, MRPL21, FOXRED1, PHB1, WARS2, MARS2, NDUFS3, TMEM14C, RPIA, AKAP1, GDAP1, COA6, AIFM3, DDX28
Column: Table_1.xlsx-Sheet1-Totals_of_1_136_mitochondria-related_genes
Caption: The original contributions presented in the study are included in the article/ **Supplementary Material**  Click here for additional data file

Paper: PMC9761315
